Source: Rummagene, which extracts columns of genes from supplementary tables. Genes are given as human symbols even where the study used another organism, and not in the table's order.

Genes (157): PLB1, BLACAT1, IRX6, DCDC2B, MMP10, PADI1, CILP2, DQX1, CCL26, HCLS1, RDH5, ALPK2, NTNG2, ARL6IP4, ADCYAP1R1, DRGX, FGF1, NOX4, RSPO2, C16orf95, NEURL3, IL17B, IGFBP5, PLIN1, PTPN5, MYH1, SLC9A3, CRLS1, ARR3, TBXA2R, STX1B, PTX3, NEURL1, CYP26A1, TENM2, TPBGL, ACP5, NPW, USH2A, MLXIPL, SCG2, CRLF1, NICOL1, COL1A1, KRT75, XDH, DEPP1, TMEM40, SAXO4, CLDN18, ISG20, ADGRG1, IL2RB, PTPN22, CXCR4, HKDC1, INHBA, EDIL3, RUFY4, RCAN2, NGFR, MMP19, GBP1, BACC1, SPATA25, CCDC198, CSF3, PRR36, TACR1, SERPINI1, ABCB6, SHISA8, RHD, MANSC1, KSR2, IL24, NCF2, ABCA1, CHST4, MAP6D1, CDK15, GFAP, CACNA1C, CNTD1, CPA4, SH3RF2, KIF17, ADGRB3, MYO1F, H2AC19, TAC4, PCDH10, MYO7B, ADAMTS2, TGM2, COL5A3, EGR1, TM4SF18, TNFRSF9, SRXN1, MTUS2, ZNF860, INHBE, PDXP, IFITM10, FILIP1L, FAT3, GPR4, UNC13D, SYTL3, MYPN, TIGD7, IL1B, KRT81, ACP4, PCDH7, TRIM74, SFN, C1S, GLIPR1, RGMA, PATE2, RGS4, COL16A1, DNAH12, RORB, GJB3, CMTM8, FKBP1B, PRG4, ADRA1D, OLR1, LRRTM2, NLGN1, TMEM150C, DACH1, GRID1, RFPL3, MYLK4, LCP1, RHBDL1, ADGRG4, TIGD3, HSD17B2, TMEM86A, KCNK10, RGL3, ABI3, SPON1, HMCN2, TSPAN2, BMPER, ATP5ME, TMEM102, KISS1, FGF5, DRAXIN
Column: main.nxml--Name; mmc1.xlsx-Sheet1-Name
Caption: 0.05. A total of 158 differentially expressed genes were obtained with these screening conditions (**Table 1**)  Differential genesEGR1C4orf48SERPINI1TMEM150CRHBDL1CRLS1ADGRB3RORBNGFRCMTM8RCAN2PCDH10DRAXINNPWCILP2NLGN1ADAMTS2CRLF1PPP1R32IFITM10UNC13DACP4PCDH7PDXPTIGD3FKBP1BPTPN5ARR3TIGD7RHDSHISA8PRR36DCDC2BRGMAMYLK4SRXN1CACNA1CC17orf49PLIN1IRX6C1SMTUS2RDH5DACH1DQX1MYO1FSLC9A3TRIM74MAP6D1USH2ARFPL3TPBGLH2AC19PTX3FILIP1LADGRG1CPA4FGF5TM4SF18CXCR4COL1A1TGM2INHBASFNFGF1IL24RGS4KRT81KRT75KIF17ABCA1COL16A1EDIL3PTPN22HSD17B2MANSC1KISS1SPON1GLIPR1XDHIGFBP5TSPAN2MYPNLCP1ALPK2IL1BINHBEHKDC1DEPP1DRGXSTX1BHCLS1FAT3ABI3TENM2CSF3CCDC198NCF2ZNF860ADGRG4NEURL1LRRTM2SYTL3ISG20HMCN2RUFY4GPR4CCL26DNAH12GRID1NOX4CDK15TAC4MMP10BMPERBLACAT1ADCYAP1R1SH3RF2PLB1IL17BNTNG2NEURL3GJB3MMP19ACP5ATP5METBXA2RRSPO2ARL6IP4TNFRSF9IL2RBPADI1TMEM86ACHST4MYO7BTMEM40SCG2ABCB6GBP1PRG4KCNK10TMEM102SPATA25ADRA1DCLDN18MYH1KSR2C16orf95CYP26A1TACR1CNTD1MLXIPLAC013394.1PATE2RGL3OLR1GFAPCOL5A3

Paper: PMC10598540
